Paper: PMC11348220
Source: Rummagene, which extracts columns of genes from supplementary tables. Genes are given as human symbols even where the study used another organism, and not in the table's order.

Column: ADVS-11-2404845-s001.pdf-2-Gene
Genes (6): BRCA1, HIF1A, HSPA5, JUN, STAT3, TP53
